Paper: PMC6123794
Gene lists read by software from the paper's tables and supplementary files (Rummagene). Names were converted to human gene symbols, whatever the organism studied; row order is not kept.

Column: 42003_2018_107_MOESM8_ESM.xlsx-Supplementary_Data_6-Unnamed_1; 42003_2018_107_MOESM9_ESM.xlsx-Supplementary_Data_7-Unnamed_1; 42003_2018_107_MOESM6_ESM.xlsx-Supplementary_Data_4-Supplementary_Data_4_Selected_EGFR_pathway_proteins_their_surrogate_peptides_and_the_optimized_transitions_and_collision_energies
Caption: Data 4 and established protein copies per cell from our recent study (Supplementary Data **6**)  Supplementary Data 6
Genes (31): PDPK1, HRAS, RAF1, AKT1, SHC1, MAPK1, PIK3R2, GAB1, SHOC2, SOS2, ARAF, PEBP1, MAPK3, SOS1, PTPN11, KRAS, RASA1, ADAM17, PTPRE, DUSP4, DUSP6, PIK3R1, MAP2K2, ERRFI1, CBL, NRAS, MAP2K1, SPRED1, SPRY4, GRB2, EGFR

Column: 42003_2018_107_MOESM7_ESM.xlsx-Supplementary_Data_5-Supplementary_Data_5_Selection_of_surrogate_peptides_measured_by_cPRISM-SRM_for_obtaining_LODs_and_LOQs_in_1-1000_HMEC_cell_equivalents; 42003_2018_Article_107.nxml--Gene
Caption: interferences or do not have sufficient SRM signal (Supplementary Figs. 3–9 and Supplementary Data **5**)  Supplementary Data 5
Genes (5): EGFR, HRAS, NRAS, SHC1, ADAM17
